Paper: PMC8536748
Gene lists read by software from the paper's tables and supplementary files (Rummagene). Names were converted to human gene symbols, whatever the organism studied; row order is not kept.

Column: 41467_2021_26359_MOESM5_ESM.xlsx-Supp_data_1-Gene_s
Caption: To verify our reporter was correctly pulling out AP-**1**  Supplementary Data 1
Genes (21): ACHE, ADRA1B, ALOX5, CALM1, CRHR2, CTSG, CTSS, CYP1A2, CYP2C19, DRD1, EDNRA, ESR2, GPR35, GPR52, IARS1, KCNN4, KDM1A, PLA2G4A, PRKCA, SLC13A5, TGFBR1

Column: 41467_2021_26359_MOESM7_ESM.xlsx-Supp_Data_3-Gene_s
Caption: enriched in hits from the initial MoA screen, range compounds associated with CMA1 and MAPK1**3**  Supplementary Data 3
Genes (9): ACHE, CMA1, CRHR2, MAPK13, OGA, PCSK9, PRKCA, SLC13A5, TOP1

Column: 41467_2021_26359_MOESM10_ESM.xlsx-Supp_Data_5-Gene; 41467_2021_26359_MOESM9_ESM.xlsx-Hits-Gene_symbol
Caption: sequences were cloned into a pNGx-LV-g003 vector8 to generate the individual lentiviruses (Supplementary Data **6**)  Supplementary Data 6
Genes (43): AHSA1, BAZ2A, CBLL1, CENPT, DCTN4, DNMBP, ELK1, EPS8L1, FOS, INTS2, MAPK1, MARCHF3, MBNL1, NINJ1, NR1D1, PACSIN3, PAPOLG, PDXP, PELO, POLR2I, PPP2R2A, PRKCD, PRPF31, PRR12, PYURF, RASGRP1, RETREG2, RFT1, RPS18, RPS3, SART1, SATB2, SCRIB, SH3RF1, SHOC2, SKA1, SLC45A4, SMCO4, SPTB, SRSF10, THAP11, WDR48, ZNF268
